Paper: PMC4093160
Source: Rummagene, which extracts columns of genes from supplementary tables. Genes are given as human symbols even where the study used another organism, and not in the table's order.

Column: ajas-26-2-163-3.pdf-13-Unnamed_0
Genes (19): CD82, BBS9, CKLF, POLR3H, C5, NUCLEOLIN, C12orf57, C4A, POLR3F, C6, PLAC8, C7, TBL1XR1, C2, POLR3G, C3, MIEN1, SUPT20H, C9
